Gene lists read by software from the paper's tables and supplementary files (Rummagene). Names were converted to human gene symbols, whatever the organism studied; row order is not kept.

Genes (802): ABTB1, AHR, AIRE, AMBRA1, AMFR, AMPH, ANAPC1, ANAPC10, ANAPC11, ANAPC13, ANAPC2, ANAPC4, ANAPC5, ANAPC7, ANKIB1, ANKRD13A, ANKRD13B, ANKRD13D, AP1G2, AREL1, ARIH1, ARIH2, ARNT, ASB1, ASB11, ASB12, ASB15, ASB2, ASB4, ASB6, ASB7, ASB8, ASB9, ATG10, ATG12, ATG16L1, ATG3, ATXN3, ATXN3L, AUP1, AURKA, BAG1, BAG6, BAP1, BARD1, BCL6B, BFAR, BIN1, BIRC2, BIRC3, BIRC6, BIRC7, BRAP, BRCA1, BRCC3, BRSK2, BRWD1, BTBD9, BTRC, CADPS2, CBL, CBLB, CBLC, CBLL1, CBLL2, CBX4, CCNB1IP1, CCNF, CD2AP, CDC16, CDC20, CDC23, CDC26, CDC27, CDC34, CDCA3, CHFR, CIAO1, CISH, CNOT4, COMMD3-BMI1, COP1, COPS5, COPS6, CORO7, CRBN, CREBBP, CSTF1, CUEDC2, CUL1, CUL2, CUL3, CUL4A, CUL4B, CUL5, CUL7, CUL9, CYLD, DCAF1, DCAF10, DCAF11, DCAF12, DCAF13, DCAF15, DCAF16, DCAF17, DCAF4, DCAF5, DCAF6, DCAF7, DCUN1D1, DCUN1D2, DCUN1D3, DCUN1D5, DDB1, DDB2, DNAJB2, DNAJC2, DTL, DTX1, DTX2, DTX3, DTX3L, DTX4, DZIP3, E4F1, EED, EIF3F, EIF3H, ELOB, ELOC, EP300, EPN1, EPN2, EPN3, EPS15, EPS15L1, ERCC6, ERCC8, ESR1, FAAP20, FAF1, FAF2, FAN1, FANCD2, FANCL, FBH1, FBXL12, FBXL14, FBXL15, FBXL17, FBXL19, FBXL2, FBXL20, FBXL3, FBXL4, FBXL5, FBXL6, FBXL7, FBXO10, FBXO11, FBXO15, FBXO17, FBXO2, FBXO22, FBXO25, FBXO27, FBXO28, FBXO3, FBXO30, FBXO31, FBXO32, FBXO33, FBXO4, FBXO40, FBXO42, FBXO44, FBXO45, FBXO6, FBXO7, FBXO8, FBXO9, FBXW10, FBXW11, FBXW2, FBXW4, FBXW5, FBXW7, FBXW8, FEM1B, FUS, FXN, FZR1, G2E3, GABARAP, GABARAPL1, GAN, GCH1, GGA1, GGA2, GGA3, GNB2, GPR75-ASB3, GRWD1, HACE1, HDAC4, HDAC6, HECTD1, HECTD2, HECTD3, HECTD4, HECW1, HECW2, HERC1, HERC2, HERC3, HERC4, HERC5, HERC6, HERPUD1, HGS, HLTF, HOXB4, HUWE1, IFIH1, IKBKG, ING1, ING4, INPPL1, IRF2BP1, IRF2BPL, ISG15, ITCH, JOSD1, JOSD2, KAT2B, KATNB1, KBTBD13, KBTBD7, KCMF1, KCTD11, KCTD13, KCTD21, KCTD5, KCTD6, KCTD7, KDM2B, KEAP1, KLHL10, KLHL11, KLHL12, KLHL13, KLHL17, KLHL2, KLHL20, KLHL21, KLHL22, KLHL3, KLHL40, KLHL41, KLHL42, KLHL7, KLHL8, KLHL9, KMT2A, KMT2B, LATS1, LATS2, LCK, LNX1, LRR1, LRRC41, LRSAM1, LTN1, MALT1, MAP1LC3A, MAP1LC3B, MAP1LC3C, MAP2K5, MAP3K1, MAP3K2, MAP3K3, MAP3K5, MARCHF1, MARCHF10, MARCHF11, MARCHF2, MARCHF3, MARCHF4, MARCHF5, MARCHF6, MARCHF7, MARCHF8, MARCHF9, MARK1, MARK2, MARK3, MARK4, MDM2, MDM4, MED8, MGRN1, MIB1, MIB2, MID1, MID2, MIDN, MINDY1, MINDY2, MINDY3, MINDY4, MKRN1, MNAT1, MPND, MSL2, MUL1, MYCBP2, MYLIP, MYSM1, N4BP2, NACC1, NAE1, NBR1, NCF4, NCK2, NEDD4, NEDD4L, NEDD8, NEURL1B, NEURL2, NFX1, NHLRC1, NLE1, NOD1, NOD2, NOSIP, NPLOC4, NSFL1C, NSMCE1, NSMCE2, NUB1, NUP43, OASL, OPTN, OSTM1, OTUB1, OTUB2, OTUD1, OTUD3, OTUD4, OTUD5, OTUD6A, OTUD6B, OTUD7A, OTUD7B, PAFAH1B1, PARD6A, PARD6B, PARD6G, PARP11, PCGF1, PCGF2, PCGF3, PCGF5, PCGF6, PDLIM2, PDZRN3, PELI1, PELI2, PELI3, PEX10, PEX12, PEX2, PHIP, PHRF1, PIAS1, PIAS2, PIAS3, PIAS4, PJA1, PJA2, PLAA, PML, POC1B, POLH, POLK, PPARA, PPARG, PPIL2, PPP2CA, PRKCI, PRKN, PRPF19, PSEN1, PSEN2, PSMD14, PSMD4, PSMD7, PWP1, RAB40C, RACK1, RAD18, RAD23A, RAD23B, RAG1, RANBP2, RASD2, RBBP4, RBBP5, RBBP6, RBBP7, RBCK1, RBX1, RC3H1, RC3H2, RCBTB1, RCHY1, REV1, RFFL, RFPL4A, RFWD3, RHBDD3, RHOBTB1, RHOBTB2, RHOBTB3, RICTOR, RIGI, RING1, RLIM, RNF10, RNF103, RNF11, RNF111, RNF113A, RNF113B, RNF114, RNF115, RNF121, RNF122, RNF123, RNF125, RNF126, RNF128, RNF13, RNF130, RNF133, RNF135, RNF138, RNF139, RNF14, RNF141, RNF144A, RNF144B, RNF146, RNF150, RNF152, RNF166, RNF167, RNF168, RNF170, RNF180, RNF181, RNF182, RNF185, RNF186, RNF187, RNF19A, RNF19B, RNF2, RNF20, RNF208, RNF213, RNF216, RNF217, RNF220, RNF24, RNF25, RNF26, RNF31, RNF34, RNF38, RNF4, RNF40, RNF41, RNF43, RNF5, RNF6, RNF7, RNF8, RNFT1, RPS27A, RWDD3, RYBP, SAE1, SART1, SDCBP, SENP1, SENP2, SENP3, SENP5, SENP6, SENP7, SENP8, SF3A1, SH3KBP1, SH3RF1, SH3RF3, SHARPIN, SHPRH, SIAH1, SIAH2, SIK1, SIK3, SKIC8, SKP2, SLX4, SMU1, SMURF1, SMURF2, SNRNP40, SOCS1, SOCS2, SOCS3, SOCS4, SOCS5, SOCS6, SOCS7, SPART, SPOP, SPRTN, SPSB1, SPSB2, SPSB4, SQSTM1, STAM, STAM2, STAMBP, STAMBPL1, STC1, STUB1, SUMO1, SUMO2, SUMO3, SUMO4, SYVN1, TAB2, TAB3, TAF1D, TAF5, TAX1BP1, TBL1X, TBL1XR1, TDRD3, TFG, TLE1, TLE2, TLE3, TMEM129, TMF1, TNFAIP1, TNFAIP3, TNIP1, TNIP2, TNIP3, TNK2, TOLLIP, TOM1, TOM1L1, TOPORS, TRAF2, TRAF3, TRAF3IP2, TRAF5, TRAF6, TRAF7, TRAIP, TRIM11, TRIM13, TRIM15, TRIM17, TRIM2, TRIM21, TRIM22, TRIM23, TRIM24, TRIM25, TRIM26, TRIM27, TRIM28, TRIM3, TRIM31, TRIM32, TRIM33, TRIM35, TRIM36, TRIM37, TRIM38, TRIM39, TRIM4, TRIM40, TRIM41, TRIM43, TRIM44, TRIM45, TRIM46, TRIM47, TRIM5, TRIM50, TRIM51, TRIM54, TRIM56, TRIM59, TRIM6, TRIM6-TRIM34, TRIM62, TRIM63, TRIM65, TRIM68, TRIM71, TRIM72, TRIM73, TRIM74, TRIM8, TRIM9, TRIP12, TRPC4AP, TSG101, TTC3, UBA1, UBA2, UBA3, UBA5, UBA6, UBA7, UBAC1, UBAC2, UBAP1, UBAP2, UBAP2L, UBASH3A, UBASH3B, UBD, UBE2A, UBE2B, UBE2C, UBE2D1, UBE2D2, UBE2D3, UBE2D4, UBE2E1, UBE2E2, UBE2E3, UBE2F, UBE2G1, UBE2G2, UBE2H, UBE2I, UBE2J1, UBE2J2, UBE2K, UBE2L3, UBE2L6, UBE2M, UBE2N, UBE2O, UBE2Q1, UBE2Q2, UBE2R2, UBE2S, UBE2T, UBE2U, UBE2V1, UBE2V2, UBE2W, UBE2Z, UBE3A, UBE3B, UBE3C, UBE3D, UBE4A, UBE4B, UBL4A, UBL7, UBLCP1, UBOX5, UBQLN1, UBQLN2, UBQLN3, UBQLN4, UBR1, UBR2, UBR4, UBR5, UBTD2, UBXN1, UBXN11, UBXN2A, UBXN4, UBXN6, UBXN7, UBXN8, UCHL1, UCHL3, UCHL5, UFC1, UFD1, UFL1, UFM1, UFSP1, UFSP2, UHRF1, UHRF2, UIMC1, USP1, USP10, USP11, USP12, USP13, USP14, USP15, USP16, USP17L2, USP17L5, USP18, USP19, USP2, USP20, USP21, USP22, USP24, USP25, USP26, USP27X, USP28, USP29, USP3, USP30, USP32, USP33, USP34, USP35, USP36, USP37, USP38, USP39, USP4, USP40, USP42, USP43, USP44, USP45, USP46, USP47, USP48, USP49, USP5, USP51, USP53, USP54, USP6, USP7, USP8, USP9X, USP9Y, USPL1, VCP, VCPIP1, VHL, VPS18, VPS36, VPS41, WDR12, WDR26, WDR48, WDR5, WDR53, WDR59, WDR5B, WDR76, WDR82, WDTC1, WRNIP1, WSB1, WSB2, WWP1, WWP2, XIAP, YOD1, ZBTB18, ZC3H12A, ZC3HC1, ZFAND5, ZFP91, ZMIZ1, ZMIZ2, ZNRF1, ZNRF2, ZNRF3, ZNRF4, ZRANB1, ZRANB3, ZSWIM2
Column: Table1.xlsx-Sheet1-Gene_name

Genes (757): ABTB1, AHR, AMBRA1, AMFR, AMPH, ANAPC1, ANAPC10, ANAPC11, ANAPC13, ANAPC2, ANAPC4, ANAPC5, ANAPC7, ANKIB1, ANKRD13A, ANKRD13B, ANKRD13D, AP1G2, AREL1, ARIH1, ARIH2, ARNT, ASB1, ASB11, ASB12, ASB2, ASB4, ASB6, ASB7, ASB8, ASB9, ATG10, ATG12, ATG16L1, ATG3, ATXN3, AUP1, AURKA, BAG1, BAG6, BAP1, BARD1, BCL6B, BFAR, BIN1, BIRC2, BIRC3, BIRC6, BIRC7, BRAP, BRCA1, BRCC3, BRSK2, BRWD1, BTBD9, BTRC, CADPS2, CBL, CBLB, CBLC, CBLL1, CBX4, CCNB1IP1, CCNF, CD2AP, CDC16, CDC20, CDC23, CDC26, CDC27, CDC34, CDCA3, CHFR, CIAO1, CISH, CNOT4, COPS5, COPS6, CORO7, CRBN, CREBBP, CSTF1, CUEDC2, CUL1, CUL2, CUL3, CUL4A, CUL4B, CUL5, CUL7, CUL9, CYLD, DCAF1, DCAF10, DCAF11, DCAF12, DCAF13, DCAF15, DCAF16, DCAF17, DCAF4, DCAF5, DCAF6, DCAF7, DCUN1D1, DCUN1D2, DCUN1D3, DCUN1D5, DDB1, DDB2, DNAJB2, DNAJC2, DTL, DTX1, DTX2, DTX3, DTX3L, DTX4, DZIP3, E4F1, EED, EIF3F, EIF3H, EP300, EPN1, EPN2, EPN3, EPS15, EPS15L1, ERCC6, ERCC8, ESR1, FAAP20, FAF1, FAF2, FAN1, FANCD2, FANCL, FBXL12, FBXL14, FBXL15, FBXL17, FBXL19, FBXL2, FBXL20, FBXL3, FBXL4, FBXL5, FBXL6, FBXL7, FBXO10, FBXO11, FBXO15, FBXO17, FBXO2, FBXO22, FBXO25, FBXO27, FBXO28, FBXO3, FBXO30, FBXO31, FBXO32, FBXO33, FBXO4, FBXO40, FBXO42, FBXO44, FBXO45, FBXO6, FBXO7, FBXO8, FBXO9, FBXW10, FBXW11, FBXW2, FBXW4, FBXW5, FBXW7, FBXW8, FEM1B, FUS, FXN, FZR1, G2E3, GABARAP, GABARAPL1, GAN, GCH1, GGA1, GGA2, GGA3, GNB2, GRWD1, HACE1, HDAC4, HDAC6, HECTD1, HECTD2, HECTD3, HECTD4, HECW1, HECW2, HERC1, HERC2, HERC3, HERC4, HERC5, HERC6, HERPUD1, HGS, HLTF, HOXB4, HUWE1, IFIH1, IKBKG, ING1, ING4, INPPL1, IRF2BP1, IRF2BPL, ISG15, ITCH, JOSD1, JOSD2, KAT2B, KATNB1, KBTBD7, KCMF1, KCTD11, KCTD13, KCTD21, KCTD5, KCTD6, KCTD7, KDM2B, KEAP1, KLHL10, KLHL11, KLHL12, KLHL13, KLHL17, KLHL2, KLHL20, KLHL21, KLHL22, KLHL3, KLHL41, KLHL42, KLHL7, KLHL8, KLHL9, KMT2A, KMT2B, LATS1, LCK, LNX1, LRR1, LRRC41, LRSAM1, LTN1, MALT1, MAP1LC3A, MAP1LC3B, MAP1LC3C, MAP2K5, MAP3K1, MAP3K2, MAP3K3, MAP3K5, MARK1, MARK2, MARK3, MARK4, MDM2, MDM4, MED8, MGRN1, MIB1, MIB2, MID1, MID2, MIDN, MINDY1, MINDY2, MINDY3, MINDY4, MKRN1, MNAT1, MPND, MSL2, MUL1, MYCBP2, MYLIP, MYSM1, N4BP2, NACC1, NAE1, NBR1, NCF4, NCK2, NEDD4, NEDD4L, NEDD8, NEURL1B, NEURL2, NFX1, NHLRC1, NLE1, NOD1, NOD2, NOSIP, NPLOC4, NSFL1C, NSMCE1, NSMCE2, NUB1, NUP43, OASL, OPTN, OSTM1, OTUB1, OTUB2, OTUD1, OTUD3, OTUD4, OTUD5, OTUD6B, OTUD7A, OTUD7B, PAFAH1B1, PARD6A, PARD6B, PARD6G, PARP11, PCGF1, PCGF2, PCGF3, PCGF5, PCGF6, PDLIM2, PDZRN3, PELI1, PELI2, PELI3, PEX10, PEX12, PEX2, PHIP, PHRF1, PIAS1, PIAS2, PIAS3, PIAS4, PJA1, PJA2, PLAA, PML, POC1B, POLH, POLK, PPARA, PPARG, PPIL2, PPP2CA, PRKCI, PRPF19, PSEN1, PSEN2, PSMD14, PSMD4, PSMD7, PWP1, RAB40C, RACK1, RAD18, RAD23A, RAD23B, RAG1, RANBP2, RASD2, RBBP4, RBBP5, RBBP6, RBBP7, RBCK1, RBX1, RC3H1, RC3H2, RCBTB1, RCHY1, REV1, RFFL, RFWD3, RHBDD3, RHOBTB1, RHOBTB2, RHOBTB3, RICTOR, RIGI, RING1, RLIM, RNF10, RNF103, RNF11, RNF111, RNF113A, RNF114, RNF115, RNF121, RNF122, RNF123, RNF125, RNF126, RNF128, RNF13, RNF130, RNF133, RNF135, RNF138, RNF139, RNF14, RNF141, RNF144A, RNF144B, RNF146, RNF150, RNF152, RNF166, RNF167, RNF168, RNF170, RNF180, RNF181, RNF182, RNF185, RNF187, RNF19A, RNF19B, RNF2, RNF20, RNF208, RNF213, RNF216, RNF217, RNF220, RNF24, RNF25, RNF26, RNF31, RNF34, RNF38, RNF4, RNF40, RNF41, RNF43, RNF5, RNF6, RNF7, RNF8, RNFT1, RPS27A, RWDD3, RYBP, SAE1, SART1, SDCBP, SENP1, SENP2, SENP3, SENP5, SENP6, SENP7, SENP8, SF3A1, SH3KBP1, SH3RF1, SH3RF3, SHARPIN, SHPRH, SIAH1, SIAH2, SIK1, SIK3, SKIC8, SKP2, SLX4, SMU1, SMURF1, SMURF2, SNRNP40, SOCS1, SOCS2, SOCS3, SOCS4, SOCS5, SOCS6, SOCS7, SPOP, SPRTN, SPSB1, SPSB2, SPSB4, SQSTM1, STAM, STAM2, STAMBP, STAMBPL1, STC1, STUB1, SUMO1, SUMO2, SUMO3, SUMO4, SYVN1, TAB2, TAB3, TAF1D, TAF5, TAX1BP1, TBL1X, TBL1XR1, TDRD3, TFG, TLE1, TLE2, TLE3, TMEM129, TMF1, TNFAIP1, TNFAIP3, TNIP1, TNIP2, TNIP3, TNK2, TOLLIP, TOM1, TOM1L1, TOPORS, TRAF2, TRAF3, TRAF3IP2, TRAF5, TRAF6, TRAF7, TRAIP, TRIM11, TRIM13, TRIM17, TRIM2, TRIM21, TRIM22, TRIM23, TRIM24, TRIM25, TRIM26, TRIM27, TRIM28, TRIM3, TRIM31, TRIM32, TRIM33, TRIM35, TRIM36, TRIM37, TRIM38, TRIM39, TRIM4, TRIM41, TRIM44, TRIM45, TRIM46, TRIM47, TRIM5, TRIM50, TRIM54, TRIM56, TRIM59, TRIM62, TRIM63, TRIM65, TRIM68, TRIM71, TRIM72, TRIM73, TRIM74, TRIM8, TRIM9, TRIP12, TRPC4AP, TSG101, TTC3, UBA1, UBA2, UBA3, UBA5, UBA6, UBA7, UBAC1, UBAC2, UBAP1, UBAP2, UBAP2L, UBASH3A, UBASH3B, UBD, UBE2A, UBE2B, UBE2C, UBE2D1, UBE2D2, UBE2D3, UBE2D4, UBE2E1, UBE2E2, UBE2E3, UBE2F, UBE2G1, UBE2G2, UBE2H, UBE2I, UBE2J1, UBE2J2, UBE2K, UBE2L3, UBE2L6, UBE2M, UBE2N, UBE2O, UBE2Q1, UBE2Q2, UBE2R2, UBE2S, UBE2T, UBE2V1, UBE2V2, UBE2W, UBE2Z, UBE3A, UBE3B, UBE3C, UBE3D, UBE4A, UBE4B, UBL4A, UBL7, UBLCP1, UBOX5, UBQLN1, UBQLN2, UBQLN4, UBR1, UBR2, UBR4, UBR5, UBTD2, UBXN1, UBXN11, UBXN2A, UBXN4, UBXN6, UBXN7, UBXN8, UCHL1, UCHL3, UCHL5, UFC1, UFL1, UFM1, UFSP1, UFSP2, UHRF1, UHRF2, UIMC1, USP1, USP10, USP11, USP12, USP13, USP14, USP15, USP16, USP18, USP19, USP2, USP20, USP21, USP22, USP24, USP25, USP27X, USP28, USP3, USP30, USP32, USP33, USP34, USP35, USP36, USP37, USP38, USP39, USP4, USP40, USP42, USP43, USP44, USP45, USP46, USP47, USP48, USP49, USP5, USP51, USP53, USP54, USP6, USP7, USP8, USP9X, USPL1, VCP, VCPIP1, VHL, VIRMA, VPS18, VPS36, VPS41, WDR12, WDR26, WDR48, WDR5, WDR53, WDR59, WDR5B, WDR76, WDR82, WDTC1, WRNIP1, WSB1, WSB2, WWP1, WWP2, XIAP, YOD1, ZBTB18, ZC3H12A, ZC3HC1, ZFAND5, ZFP91, ZMIZ1, ZMIZ2, ZNRF1, ZNRF2, ZNRF3, ZRANB1, ZRANB3
Column: Table3.xlsx-Sheet1-gene

Genes (756): ABTB1, AHR, AMBRA1, AMFR, AMPH, ANAPC1, ANAPC10, ANAPC11, ANAPC13, ANAPC2, ANAPC4, ANAPC5, ANAPC7, ANKIB1, ANKRD13A, ANKRD13B, ANKRD13D, AP1G2, AREL1, ARIH1, ARIH2, ARNT, ASB1, ASB11, ASB12, ASB2, ASB4, ASB6, ASB7, ASB8, ASB9, ATG10, ATG12, ATG16L1, ATG3, ATXN3, AUP1, AURKA, BAG1, BAG6, BAP1, BARD1, BCL6B, BFAR, BIN1, BIRC2, BIRC3, BIRC6, BIRC7, BRAP, BRCA1, BRCC3, BRSK2, BRWD1, BTBD9, BTRC, CADPS2, CBL, CBLB, CBLC, CBLL1, CBX4, CCNB1IP1, CCNF, CD2AP, CDC16, CDC20, CDC23, CDC26, CDC27, CDC34, CDCA3, CHFR, CIAO1, CISH, CNOT4, COPS5, COPS6, CORO7, CRBN, CREBBP, CSTF1, CUEDC2, CUL1, CUL2, CUL3, CUL4A, CUL4B, CUL5, CUL7, CUL9, CYLD, DCAF1, DCAF10, DCAF11, DCAF12, DCAF13, DCAF15, DCAF16, DCAF17, DCAF4, DCAF5, DCAF6, DCAF7, DCUN1D1, DCUN1D2, DCUN1D3, DCUN1D5, DDB1, DDB2, DNAJB2, DNAJC2, DTL, DTX1, DTX2, DTX3, DTX3L, DTX4, DZIP3, E4F1, EED, EIF3F, EIF3H, EP300, EPN1, EPN2, EPN3, EPS15, EPS15L1, ERCC6, ERCC8, ESR1, FAAP20, FAF1, FAF2, FAN1, FANCD2, FANCL, FBXL12, FBXL14, FBXL15, FBXL17, FBXL19, FBXL2, FBXL20, FBXL3, FBXL4, FBXL5, FBXL6, FBXL7, FBXO10, FBXO11, FBXO15, FBXO17, FBXO2, FBXO22, FBXO25, FBXO27, FBXO28, FBXO3, FBXO30, FBXO31, FBXO32, FBXO33, FBXO4, FBXO40, FBXO42, FBXO44, FBXO45, FBXO6, FBXO7, FBXO8, FBXO9, FBXW10, FBXW11, FBXW2, FBXW4, FBXW5, FBXW7, FBXW8, FEM1B, FUS, FXN, FZR1, G2E3, GABARAP, GABARAPL1, GAN, GCH1, GGA1, GGA2, GGA3, GNB2, GRWD1, HACE1, HDAC4, HDAC6, HECTD1, HECTD2, HECTD3, HECTD4, HECW1, HECW2, HERC1, HERC2, HERC3, HERC4, HERC5, HERC6, HERPUD1, HGS, HLTF, HOXB4, HUWE1, IFIH1, IKBKG, ING1, ING4, INPPL1, IRF2BP1, IRF2BPL, ISG15, ITCH, JOSD1, JOSD2, KAT2B, KATNB1, KBTBD7, KCMF1, KCTD11, KCTD13, KCTD21, KCTD5, KCTD6, KCTD7, KDM2B, KEAP1, KLHL10, KLHL11, KLHL12, KLHL13, KLHL17, KLHL2, KLHL20, KLHL21, KLHL22, KLHL3, KLHL41, KLHL42, KLHL7, KLHL8, KLHL9, KMT2A, KMT2B, LATS1, LCK, LNX1, LRR1, LRRC41, LRSAM1, LTN1, MALT1, MAP1LC3A, MAP1LC3B, MAP1LC3C, MAP2K5, MAP3K1, MAP3K2, MAP3K3, MAP3K5, MARK1, MARK2, MARK3, MARK4, MDM2, MDM4, MED8, MGRN1, MIB1, MIB2, MID1, MID2, MIDN, MINDY1, MINDY2, MINDY3, MINDY4, MKRN1, MNAT1, MPND, MSL2, MUL1, MYCBP2, MYLIP, MYSM1, N4BP2, NACC1, NAE1, NBR1, NCF4, NCK2, NEDD4, NEDD4L, NEDD8, NEURL1B, NEURL2, NFX1, NHLRC1, NLE1, NOD1, NOD2, NOSIP, NPLOC4, NSFL1C, NSMCE1, NSMCE2, NUB1, NUP43, OASL, OPTN, OSTM1, OTUB1, OTUB2, OTUD1, OTUD3, OTUD4, OTUD5, OTUD6B, OTUD7A, OTUD7B, PAFAH1B1, PARD6A, PARD6B, PARD6G, PARP11, PCGF1, PCGF2, PCGF3, PCGF5, PCGF6, PDLIM2, PDZRN3, PELI1, PELI2, PELI3, PEX10, PEX12, PEX2, PHIP, PHRF1, PIAS1, PIAS2, PIAS3, PIAS4, PJA1, PJA2, PLAA, PML, POC1B, POLH, POLK, PPARA, PPARG, PPIL2, PPP2CA, PRKCI, PRPF19, PSEN1, PSEN2, PSMD14, PSMD4, PSMD7, PWP1, RAB40C, RACK1, RAD18, RAD23A, RAD23B, RAG1, RANBP2, RASD2, RBBP4, RBBP5, RBBP6, RBBP7, RBCK1, RBX1, RC3H1, RC3H2, RCBTB1, RCHY1, REV1, RFFL, RFWD3, RHBDD3, RHOBTB1, RHOBTB2, RHOBTB3, RICTOR, RIGI, RING1, RLIM, RNF10, RNF103, RNF11, RNF111, RNF113A, RNF114, RNF115, RNF121, RNF122, RNF123, RNF125, RNF126, RNF128, RNF13, RNF130, RNF133, RNF135, RNF138, RNF139, RNF14, RNF141, RNF144A, RNF144B, RNF146, RNF150, RNF152, RNF166, RNF167, RNF168, RNF170, RNF180, RNF181, RNF182, RNF185, RNF187, RNF19A, RNF19B, RNF2, RNF20, RNF208, RNF213, RNF216, RNF217, RNF220, RNF24, RNF25, RNF26, RNF31, RNF34, RNF38, RNF4, RNF40, RNF41, RNF43, RNF5, RNF6, RNF7, RNF8, RNFT1, RPS27A, RWDD3, RYBP, SAE1, SART1, SDCBP, SENP1, SENP2, SENP3, SENP5, SENP6, SENP7, SENP8, SF3A1, SH3KBP1, SH3RF1, SH3RF3, SHARPIN, SHPRH, SIAH1, SIAH2, SIK1, SIK3, SKIC8, SKP2, SLX4, SMU1, SMURF1, SMURF2, SNRNP40, SOCS1, SOCS2, SOCS3, SOCS4, SOCS5, SOCS6, SOCS7, SPOP, SPRTN, SPSB1, SPSB2, SPSB4, SQSTM1, STAM, STAM2, STAMBP, STAMBPL1, STC1, STUB1, SUMO1, SUMO2, SUMO3, SUMO4, SYVN1, TAB2, TAB3, TAF1D, TAF5, TAX1BP1, TBL1X, TBL1XR1, TDRD3, TFG, TLE1, TLE2, TLE3, TMEM129, TMF1, TNFAIP1, TNFAIP3, TNIP1, TNIP2, TNIP3, TNK2, TOLLIP, TOM1, TOM1L1, TOPORS, TRAF2, TRAF3, TRAF3IP2, TRAF5, TRAF6, TRAF7, TRAIP, TRIM11, TRIM13, TRIM17, TRIM2, TRIM21, TRIM22, TRIM23, TRIM24, TRIM25, TRIM26, TRIM27, TRIM28, TRIM3, TRIM31, TRIM32, TRIM33, TRIM35, TRIM36, TRIM37, TRIM38, TRIM39, TRIM4, TRIM41, TRIM44, TRIM45, TRIM46, TRIM47, TRIM5, TRIM50, TRIM54, TRIM56, TRIM59, TRIM62, TRIM63, TRIM65, TRIM68, TRIM71, TRIM72, TRIM73, TRIM74, TRIM8, TRIM9, TRIP12, TRPC4AP, TSG101, TTC3, UBA1, UBA2, UBA3, UBA5, UBA6, UBA7, UBAC1, UBAC2, UBAP1, UBAP2, UBAP2L, UBASH3A, UBASH3B, UBD, UBE2A, UBE2B, UBE2C, UBE2D1, UBE2D2, UBE2D3, UBE2D4, UBE2E1, UBE2E2, UBE2E3, UBE2F, UBE2G1, UBE2G2, UBE2H, UBE2I, UBE2J1, UBE2J2, UBE2K, UBE2L3, UBE2L6, UBE2M, UBE2N, UBE2O, UBE2Q1, UBE2Q2, UBE2R2, UBE2S, UBE2T, UBE2V1, UBE2V2, UBE2W, UBE2Z, UBE3A, UBE3B, UBE3C, UBE3D, UBE4A, UBE4B, UBL4A, UBL7, UBLCP1, UBOX5, UBQLN1, UBQLN2, UBQLN4, UBR1, UBR2, UBR4, UBR5, UBTD2, UBXN1, UBXN11, UBXN2A, UBXN4, UBXN6, UBXN7, UBXN8, UCHL1, UCHL3, UCHL5, UFC1, UFL1, UFM1, UFSP1, UFSP2, UHRF1, UHRF2, UIMC1, USP1, USP10, USP11, USP12, USP13, USP14, USP15, USP16, USP18, USP19, USP2, USP20, USP21, USP22, USP24, USP25, USP27X, USP28, USP3, USP30, USP32, USP33, USP34, USP35, USP36, USP37, USP38, USP39, USP4, USP40, USP42, USP43, USP44, USP45, USP46, USP47, USP48, USP49, USP5, USP51, USP53, USP54, USP6, USP7, USP8, USP9X, USPL1, VCP, VCPIP1, VHL, VPS18, VPS36, VPS41, WDR12, WDR26, WDR48, WDR5, WDR53, WDR59, WDR5B, WDR76, WDR82, WDTC1, WRNIP1, WSB1, WSB2, WWP1, WWP2, XIAP, YOD1, ZBTB18, ZC3H12A, ZC3HC1, ZFAND5, ZFP91, ZMIZ1, ZMIZ2, ZNRF1, ZNRF2, ZNRF3, ZRANB1, ZRANB3
Column: Table4.xlsx-Sheet1-id

Paper: PMC12711811
